Source: Rummagene, which extracts columns of genes from supplementary tables. Genes are given as human symbols even where the study used another organism, and not in the table's order.

Genes (253): PKD1L3, PTPRN2, GNAQ, DEFB136, CKM, CADPS2, LRRC3B, MC1R, PHACTR1, SP4, VPS33B, WWP2, OPCML, SBNO1, NRXN1, NOL4L, MKRN1, FILIP1, NPM1, DNM1, ILF3, NFIB, PCSK7, VWC2, SOX6, SNAP91, KIZ, TANC2, KCNN2, PTK2, KLHL32, MAN1A2, ADARB1, NECAB1, SPATS2, PLXNB1, BSN, NEK6, SAMD5, TCF20, RASGRP1, MAD1L1, ZNF76, HAS3, ADGRL3, CAMK2B, SLC24A3, SCAI, ZFP64, ROBO2, CHMP1A, RPL10, DCAF5, GALNT16, TRAIP, MAN2A1, LUZP2, KIF15, DCC, ABHD5, XKR6, LAMA2, PDE1C, ANAPC4, SOX5, PTPN9, PCDH9, PCDHA1, ITPR3, NXPH2, TCF4, EXD3, LRMDA, ZRANB1, SOX7, TACC3, REC114, PAPPA2, WDR90, PXK, AKAP10, MDGA2, CCDC17, SPAST, OR9Q1, TMEM165, INO80D, ALDH16A1, JAZF1, PLEKHA5, LRFN5, AK5, CADM1, RPEL1, RERG, FOXP2, MIPOL1, PRKN, PCDH1, SMYD2, RBMS3, OSBP2, MCTP1, PTPRT, BORCS7, SIRPA, BTN2A2, CNTN4, PXT1, SDCCAG8, NPC1, MAGI2, ATP1B1, PHF2, OR2W1, ADGRB3, APOE, PTK7, STMN3, CALN1, AUTS2, DRD2, KIF26B, HAMP, HECTD3, RGS12, BEND3, POM121L2, HIVEP3, PTBP1, RGR, S100A16, AVIL, CHLSN, WSCD2, CPS1, UBR4, GNG7, CTNNA2, PPFIA2, PCCB, DPYD, BBX, SDK1, GRIA1, ARB2A, PRDM8, BAZ2B, RERE, KLHDC8B, SUOX, ASXL3, ERBB4, ADCY2, ARHGAP15, MAPKAP1, ADAM23, RPRD2, XPO1, FIGN, LRP1B, PRR16, ACTN1, MACROD2, PPP1R13B, MLLT10, NECTIN2, L3MBTL3, DIAPH3, MAPRE3, NEK7, NMT1, MAPK3, SLC25A13, ATP11B, NOP14, MLN, YLPM1, PACSIN1, TENM2, ADGRB2, B3GAT1, RABGAP1L, SYPL2, CRTC1, AKT3, ABCB9, MET, LRRC43, NEGR1, PDZRN3, RANBP17, FOXP1, SND1, MON1A, MAML3, GNA12, DAG1, SLC39A8, NUCB2, ANO4, ZBTB46, SLC45A4, FYN, STMND1, NCAM1, TAFA1, KCND3, CELF4, ZKSCAN2, KLF12, MVD, ZNF423, CDH15, C12orf57, MINK1, BLTP3A, FGFR4, GABRB2, TRAF3, DNAJC6, JADE2, NLGN1, TTC9C, AFF3, ESR1, ZFP36L1, CNTNAP2, SEMA3F, PPCDC, GRM3, PTPRD, NEBL, LSAMP, CACNB2, NSUN6, HNMT, COL11A1, STRBP, SORCS3, MYT1, DLG1, RYR2, HHAT, RBMS1, RSU1, MAPK1IP1L, MON1B, BMAL1, AGBL1, ZBTB20, HTT, ARID2
Column: media-1.xlsx-ST4-Unnamed_19

Genes (164): CACNA2D2, BCAM, SLC24A3, ZKSCAN2, SPATS2, RYR2, MYT1L, SND1, CALN1, NMT1, MAML3, GRK4, SOX6, BIRC6, SLC25A13, DLG1, ADGRB3, JADE2, MON1A, GRM3, SOX5, BANK1, MC1R, BMAL1, PPCDC, PKD1L3, MLN, SETD1A, TCF4, SDK1, ZBTB3, DNM2, CTNNA2, TNRC18, TENM2, PHACTR1, PDCL2, CREB3L1, DIAPH3, RPRD2, SCAI, DNM1, CAMK2B, ESR1, PTK2, TCP11, BAZ2B, CELF4, SLC45A4, LSAMP, TCF20, INA, MYT1, PLEKHA5, MAU2, MAPRE3, SORCS3, NEBL, WSCD2, EXD2, PCCB, SOX11, LAMA2, EXD3, MAGI2, MDGA2, PRR16, CRTAC1, SHISA4, KNDC1, NDST2, PAPPA2, SLC38A2, VPS33B, SP4, ZNF568, TRAIP, ERBB4, CACNB2, CPS1, PML, NOL4L, DCC, AK5, CRTC1, ASTN2, ARB2A, DACH2, GNA12, MLLT10, FOXP2, KNTC1, INTS3, NOS3, MAN1A2, ZNF76, PPP1R13B, ANAPC4, PBRM1, PXT1, ITPR3, TRAF3, PTPRT, MAPKAP1, XKR6, ADGRA1, ZNF316, GRIA1, NEK7, KCND3, MAD1L1, PTPN9, ADD1, AKT3, PIH1D1, TMEM175, BLTP3A, MRPS21, BBX, TBC1D14, DAG1, LIN28B, GABRB2, SLC39A8, DEFB136, LRFN5, ZBTB46, SNAP91, ARHGAP15, ADGRB2, STMN3, APOE, DPYD, RERE, FAM193A, PCSK7, MVD, AKR1A1, CHMP1A, PRKN, FYN, MON1B, AFF3, ZNF423, ADARB1, CADM1, ERBB3, MIPOL1, NFIB, GNAQ, MKRN1, ROBO2, FAF1, SDCCAG8, MSANTD1, ACTN1, NRXN1, RERG, SBNO1, NUCB2, NPM1, PHF2, CHLSN, DRD2
Column: media-1.xlsx-ST5-Unnamed_20

Genes (197): TTC9C, COL11A1, NXPH2, TRAF3, NOL4L, RAB5B, COL16A1, TUBB3, SORCS3, MAD1L1, RAB19, JAZF1, BANK1, KAT8, LAMA2, SLC39A8, FYN, ZNF668, SND1, RERE, NPM1, ZCCHC4, NMT1, ADD1, PTBP1, ZNF568, CRTC1, AUTS2, SCAI, SFI1, SMYD2, MKRN1, TRAIP, ZNF423, BPTF, ARB2A, INO80D, AGBL1, NECTIN2, ADARB1, LRRN4CL, PLEKHA5, VWC2, ZBTB20, BMAL1, DIRAS1, ALDH16A1, AFF3, KNDC1, FAF1, ADCY2, ASXL3, UBR4, PRDM8, MDGA2, MON1B, FOXP2, DPYD, SAMD5, NEK7, BCAM, GABRB2, LUZP2, RFC3, CADPS2, ADGRB2, BEND3, MAML3, MIPOL1, HHAT, TNKS, BBX, SLC25A13, BTN2A2, BLTP3A, SLC45A4, SYCE1L, NPC1, DYNC1I1, GNAT1, APOC1, DCAF5, STAG1, KCND3, VPS33B, NCK1, MAPK1IP1L, ILF2, LRMDA, YLPM1, AK5, PTPRN2, EXD3, RYR2, SLC38A2, FAM120A, NRXN1, PHF2, NECAB1, ATP11B, SDK1, BCKDK, PLCD3, MACROD2, SLC24A3, MON1A, MAPRE3, ZRANB1, GRM3, ADGRL3, ABTB3, PRKN, CAMKV, GRK4, WSCD2, AGBL5, DIAPH3, MINK1, RMC1, ARHGAP15, DLG1, ACTN1, PCDHA1, RABGAP1L, PDPR, KLF12, SPEG, DCC, ANO4, RERG, MAGI2, S100A13, OSBP2, CNTN4, RPRD2, PXK, FGFR4, AREL1, CLOCK, CNNM2, CNTNAP2, MC1R, FIGN, ESR1, PRR16, CHMP1A, ADGRB3, MLLT10, PTPRD, ERBB3, OPCML, PPP6C, PRAG1, NLRC4, OR9Q1, RHOA, ZBTB46, GRIA1, FAM114A2, DNAJC6, B3GAT1, PIK3R3, ZGPAT, NEBL, NCAM1, REC114, JADE2, NLGN1, CELF4, AKAP10, SNAP91, RANBP17, SBNO1, STMND1, KMT5A, DCAKD, MAN1A2, MPHOSPH9, PABPC4, SIRPA, SDCCAG8, CTNNA2, NPTN, PTK7, SP4, SNRPC, LRFN5, CALN1, RGR, WDR90, SPAST, LSAMP, SOX5, WWP2, PDE1C, PDCL2, HCN1
Column: media-1.xlsx-ST7-Unnamed_19

Genes (102): SLC25A13, NUCB2, CENPW, NXPH2, PML, JADE2, IP6K1, AFF3, XKR6, L3MBTL3, TRAIP, ITPR3, SND1, PRKN, MAPRE3, ZKSCAN2, ARID2, POLD4, DRD2, MLLT10, CACNB2, MDGA2, DIAPH3, ADGRB3, PRAG1, SNAP91, APOE, BAZ2B, PKD1L3, MON1A, MSANTD1, ZGPAT, SORCS3, PFKFB4, GRIA1, SBNO1, VPS33B, CPS1, AK5, SNCA, METTL21A, PCSK7, EXD2, SLC39A8, MAPK3, DEFB134, BPTF, MKRN1, TSHB, SLC45A4, SLC24A3, TRAF3, ANAPC4, MAML3, ERBB3, PCCB, GPBP1L1, SHISA4, ESR1, TBC1D21, ZBTB46, SDCCAG8, BIRC6, SDK1, DAG1, LMAN1L, PABPC4, RPEL1, AOPEP, PLEKHA5, ROBO2, COL7A1, AKT3, SOX5, ZNF423, SP4, FBXL19, HNMT, RERE, DAAM1, FOXP2, FKTN, STIMATE-MUSTN1, TCF4, SDK2, SCAI, MAD1L1, CACNA2D2, SAMD8, BLTP3A, MTF1, DPEP1, LIN28B, SPEG, RYR2, PHF2, NRXN1, NOL4L, ARB2A, DCC, GRK4, TMEM175
Column: media-1.xlsx-ST8-Unnamed_22

Genes (7): SLC39A8, FAF1, MAML3, GABRB2, BLTP3A, NPM1, SOX11
Column: media-1.xlsx-ST9-Unnamed_22

Genes (308): RHOT2, WDR90, HNMT, CLEC18A, DCAF5, C16orf78, REV3L, SPAST, TMEM175, LAMB2, RBM5, NKX1-1, C11orf58, ASIC4, ZKSCAN7, PCDHA4, MVD, HARS2, CUL9, BPTF, SLC38A1, MACROD2, PRDM8, RAB5B, WWP2, MLLT10, MTRFR, HINT1, FEZF1, PREB, DIRAS1, BSCL2, S100A1, SLITRK5, BMP8A, RBM6, CD79B, RANBP17, ARFRP1, MST1R, SEMA4A, GPBP1L1, GPR146, TNKS, LIME1, RNF5, NOL4L, SNCA, DPEP1, PLXNA2, DNAJB4, STRBP, S100A16, TARS2, KLHDC8B, TRAIP, CNNM2, CCDC32, SIRPG, IFFO2, RHOA, CGREF1, ERI1, OLFML2A, NDUFAF3, RNF123, BCKDK, ZBTB46, CYP27B1, DPYSL5, POFUT4, DALRD3, KHK, PCSK1, DNM1, DLK1, DISP2, ATP11B, ADARB1, TCTA, PCCB, ZGPAT, AMIGO3, HIVEP1, CCDC71, MAPRE3, TMEM42, GNB3, RELB, STAG1, CCDC90B, MC1R, PRKAR2A, NECAB1, ZNF502, ZNF501, RPRD2, CEP170, CENPA, ITPR3, HSD3B7, FAIM2, BCHE, DMRTA2, ETV7, CHMP1A, KAT8, SPEGNB, RGS12, TBC1D14, SPON2, QRICH1, WFIKKN1, TOMM40, PLEKHA5, SIRPA, AMT, PTPRO, IHO1, MAD1L1, PCDHA1, NCK1, RAB40C, SNX32, BSN, CDH6, INPP5B, ZSCAN9, ERBB3, ENO2, IP6K1, KIF3B, NDUFA2, RPL35, SEMA3F, PXK, PLCB2, NICN1, HEXIM1, KLF7, GAD1, TYW1B, LCN10, TANC2, KNDC1, BLTP3A, KIAA1143, GMPPB, WDR55, TRAF3, KLHL27, APOA2, PRSS16, MAST2, BLK, SP4, ANKK1, PPP6C, ASXL1, GPX1, CELF4, VIRMA, CTNNA2, LAMA2, SCAI, RNF212, NUCB2, NR2F1, HTT, USF2, RPS26, GRM4, DCC, MKRN1, SNRPC, GOLGA1, PGM3, SLC30A6, DND1, SLC2A4RG, RMC1, PCDHA3, NLGN1, PAM, PCDHA10, HYAL1, TMEM214, CTSW, LRRC23, ZNF197, GMPPA, AMZ1, GRK4, PACRG, PPP2R3A, ZFAND2A, EXOSC6, FYN, APEH, ZNF568, ADAP1, AFF3, PTK2, GMEB2, CCDC17, MIPOL1, ANAPC4, TSFM, GET4, C17orf58, ARL6IP4, SDK1, SEC24C, KCNU1, UBA7, NPC1, SLC25A13, SPECC1, ECM1, PCDHA7, PIGQ, HEXIM2, JADE2, PCDHA13, CARD11, MON1A, NASP, USP4, S100A13, CAMKV, MAGI2, EEF1AKMT3, MPHOSPH9, PACSIN1, CDHR4, BTN1A1, APOE, OSBP2, EGFL8, SPEG, YIPF4, HMGA1, RABGAP1L, MST1, MEF2B, ZMAT2, SPDEF, GNA12, P3R3URF-PIK3R3, MGRN1, FAM120AOS, SOX6, EPHA10, ZNF585A, OST4, H2AC12, SLC35G2, IP6K3, EOMES, TRUB2, CSK, TTC9C, RTEL1, LEMD2, SEMA7A, LGALS3, MACF1, NEK6, UROD, NT5C2, KPNA2, ATP1B1, FBXO34, CIMIP7, NMT1, TMEM69, GNAZ, SORT1, RHBDL1, PSMB1, ARIH2, DAG1, CHTOP, ARPC5L, B3GAT1, VKORC1, WDR38, BMAL1, C3orf62, KIF26B, PIK3R3, TAGLN2, HARS1, MRPS14, GASK1A, SUOX, UQCC2, PRC1, SPSB2, OGFOD2, GNAT1, NOP14, MAEA, P2RY11, PITPNM2, MON1B, DNAH17, SLC45A4
Column: media-1.xlsx-ST16-Supplementary_Table_15_Summary_information_of_prioritized_genes_across_omics_approaches

Genes (212): RPL10, BEND3, WWP2, PCCB, L3MBTL3, PCDH1, KIF26B, NPC1, SBNO1, ZBTB46, NEK7, MIPOL1, NEGR1, BLTP3A, PTPRD, PDZRN3, DIAPH3, EXD3, SDK1, ALDH16A1, TENM2, AK5, KLF12, PTBP1, PCDHA1, MAML3, SPAST, MAD1L1, SCAI, PTK7, AVIL, HIVEP3, LSAMP, JADE2, MAPK1IP1L, HECTD3, HAS3, SPATS2, PTPN9, KIF15, DEFB136, SIRPA, DPYD, NUCB2, KCNN2, FGFR4, FYN, DNAJC6, XPO1, PTPRN2, MON1A, ZBTB20, C12orf57, NEK6, DNM1, SLC45A4, TMEM165, HHAT, CPS1, CNTNAP2, PXT1, ESR1, ROBO2, TRAF3, MLLT10, SLC24A3, BMAL1, STRBP, ADGRB2, PAPPA2, ADARB1, PKD1L3, MKRN1, HAMP, GNAQ, PPFIA2, COL11A1, GRM3, SUOX, APOE, MAPRE3, INO80D, ZFP64, CAMK2B, SLC25A13, ERBB4, SND1, MDGA2, MAN2A1, LAMA2, KLHL32, TACC3, NLGN1, WSCD2, ZNF423, DCC, MINK1, RBMS3, LRFN5, MLN, MET, CRTC1, LRRC3B, FOXP2, CELF4, PRDM8, OPCML, AKAP10, CHMP1A, KIZ, SLC39A8, GNG7, B3GAT1, UBR4, TANC2, WDR90, SDCCAG8, CTNNA2, NFIB, ASXL3, ATP11B, PPP1R13B, SOX6, LRRC43, CCDC17, BAZ2B, JAZF1, ARHGAP15, ADCY2, SORCS3, PCSK7, NOL4L, SNAP91, PHACTR1, S100A16, DRD2, ILF3, NRXN1, RABGAP1L, ANO4, AGBL1, ITPR3, RERE, ZRANB1, STMND1, FILIP1, ATP1B1, SP4, MAN1A2, NCAM1, VPS33B, MON1B, ANAPC4, CACNB2, PXK, ZFP36L1, MAGI2, FIGN, PLEKHA5, TRAIP, AUTS2, PCDH9, ARB2A, CNTN4, KCND3, RERG, SYPL2, BBX, SAMD5, TCF4, LRP1B, AFF3, RGR, PDE1C, CADPS2, CADM1, OR9Q1, NPM1, ZKSCAN2, MAPK3, MYT1, LUZP2, LRMDA, RYR2, YLPM1, NMT1, ADAM23, GNA12, ADGRB3, TTC9C, GRIA1, DLG1, MACROD2, TCF20, NECTIN2, NEBL, NOP14, NECAB1, RASGRP1, GABRB2, PTK2, PHF2, DCAF5, PRKN, RGS12, CALN1, ABHD5, VWC2, SOX5, MCTP1, ADGRL3, RSU1
Column: media-1.xlsx-ST17-Unnamed_8

Paper: PMC11908286
